Gene lists read by software from the paper's tables and supplementary files (Rummagene). Names were converted to human gene symbols, whatever the organism studied; row order is not kept.

Genes (27): ANXA13 APOB APOC3 ASAH2 CCL25 COL2A1 CX3CR1 FOLH1 FOS GATA4 GIP GSTA1 HLA-DRB1 LCT MALRD1 MME MTTP OAT OLFM4 OPRK1 PIGR PRLR SI SLC2A2 SLC5A1 SULT2A1 XDH
Column: 44192_2023_Article_31.nxml--Gene
Caption: each sample. The reads were trimmed with Cutadapt and aligned to the reference genome (hg**3**)  Mitochondrial genes upregulated in bipolar disorder compared to schizophreniaCCL25GIPHLA-DRB1OPRK1CX3CR1ASAH2LCTAPOC3SLC2A2FOLH1GATA4ANXA13COL2A1SIPIGRSLC5A1APOBSULT2A1MTTPMALRD1OLFM4GSTA1OATFOSPRLRXDHMME

Paper: PMC9998323
